Paper: PMC5397745 (part 1 of 2)
Source: Rummagene, which extracts columns of genes from supplementary tables. Genes are given as human symbols even where the study used another organism, and not in the table's order.

Column: 13148_2017_339_MOESM2_ESM.xlsx-prematurityDM_CD3Tcells-Unnamed_7
Caption: |Δβ| > 0.10. nRBCs showed the greatest difference between preterm and term samples, with 9**2**  “Location and genomic context of prematurity-DM sites”. Each sheet is a table summarizing prematurity-DM sites (FDR < 5%, |Δβ| > 0.10) for each cell type, as well as one for the DM sites common across all cell types. (XLSX 1890 kb)
Genes (163): ST3GAL1, MOB3A, FASN, SLC16A5, RYBP, PLB1, SIGLEC15, SPEN, HOXB1, PIK3CD, NRXN2, UBE2I, DNTT, GATA2, TLR3, NADK, PCDHGA3, SPOCD1, EFS, PTDSS2, TARP, FOXK1, SPAG6, AMZ1, ABHD12B, RET, DAG1, SPPL2B, DLG5, TFAP2E, TEX19, CACNB4, CLIP2, MCL1, RNF220, SPINT1, C16orf95, TLNRD1, SLC25A42, GGT7, RMI2, MYL12B, INHBA, KIF2C, AIRE, CLDN15, NHERF2, ELF3, POLR1A, ZMIZ1, DLEU7, C11orf91, CXCL12, SAMD9, MDFI, TES, CDCA3, MTIF2, ABR, HS3ST3B1, FBXO17, BMP6, IFITM10, CMPK2, ESRP2, KCNQ2, ZBTB38, NNMT, FAM107B, PRDM1, ARID3A, GABBR1, APEH, KBTBD12, NTN5, PPP1R10, H3C6, MBNL1, SLC45A4, CACNA1S, TMEM131L, SLC22A11, KALRN, CPXM1, ADAMTS9, NMB, NEDD1, ZAP70, PSD4, COL5A2, PMEPA1, SCN2B, PRSS56, BMP3, HLA-DMB, GRIP2, VRTN, LHPP, FGF18, PLAAT4, NTNG1, PENK, NFIX, PRELP, UTS2B, PLA2G3, DOK1, FGFBP2, TMEM117, TAFA2, ARHGEF16, STK10, TRERF1, PRR15L, LRRK2, NDC80, GPR37L1, HES1, EPS8L2, HOXA10, SALL4, HDAC9, ADGRD2, MEGF10, RHBDF1, CHRD, ZNF800, GMPR, NFIA, CALCOCO1, ANTXR2, LEF1, C10orf120, MARCKS, GAS1, CASZ1, XXYLT1, CDC42EP1, RASGEF1A, RELT, FCHO1, ALDH1B1, RIN3, TPST1, ACKR3, GPD2, ADAMTS19, BAHCC1, EBF4, RGCC, ELL2, TEAD3, CEBPB, HOXB6, SALL3, GNPNAT1, RBM43, OAF, PRTN3, HOXA3, PNRC1, NIN, NPHP4

Column: 13148_2017_339_MOESM2_ESM.xlsx-prematurityDM_granulocytes-Unnamed_7
Genes (649): GPLD1, CASZ1, ACTRT2, OR2H2, NR5A1, DOCK9, CPXM1, APOLD1, GSDMC, PFKP, RAP2B, FAM163A, FBLN7, LRRC70, PUM3, LPP, RASGEF1A, SLC10A6, ACSM3, RHOB, FAM216B, SHD, PLEC, LRRFIP1, ARHGEF12, SLC44A2, FGFR1, PLD4, F12, PLSCR1, ANKRD30A, ESRRG, HIVEP2, STK10, ARMC9, PCBP1, TRPS1, DLEU7, METRNL, RGS14, ADAMTS13, SYNJ2, MED24, PYCR2, VSX1, ROGDI, KAZALD1, MARCKS, MMP14, LBX2, TRERF1, M1AP, MUC1, AADACL3, MXD3, SOX6, RCC2, SPTB, MGAT5, FXYD2, SLC60A1, B4GALT5, DEPDC7, TBL1XR1, CHST15, TATDN2, ESM1, NCF2, EHF, CRIM1, LGR4, TTYH3, ARHGEF7, NIN, SERPINA1, CHIT1, RAB6B, SLC27A3, ABCE1, TRIM35, KLF5, ARSJ, ARPP21, ARID3A, SPINT1, GET4, CLIP2, PIWIL4, ETS1, PTCD2, IL1R1, ZNF598, ANKDD1A, IGF2BP3, SLC35B4, SESN3, MYCL, PLAAT4, GNG2, TCF3, AVIL, DNASE1L3, CTNND2, MAP4K1, ZBTB32, RBM47, SPEF2, HRH4, COL28A1, MDGA1, ZNF438, SBNO2, KRT80, KLHDC4, LRIG1, SEC14L3, DLK1, EGLN3, CHD5, ARHGAP45, CLDN11, LDAF1, NKG7, OSBPL10, TNIK, DRGX, CDKN2C, EDARADD, ZNF148, GALNT2, TIMP4, SCOC, IL18, SYT13, CPE, SH3GL1, ZBTB38, KCNJ15, DAB2IP, CD5L, GYPA, ZNF536, EIF3H, CLU, NFIA, SIX3, ADRA2B, OTUD1, ZNF800, CEP112, CPNE7, IMPA1, MAML3, CYB5D2, NCAPH, SLAMF8, ALX4, LPL, ESRP2, AHDC1, ABHD17C, ABR, DRAXIN, PI3, HOXB6, RALBP1, KDM6B, NLN, CRK, CYP4F3, PXDN, ELMO1, KLHL29, SLC2A9, RNF44, SPRED2, ARFGEF1, FOXK2, STON1-GTF2A1L, TIMM22, NR3C1, CLCN7, ADAM22, MAP10, AFAP1, OR1D5, FLI1, NHERF1, CAND2, TMIE, MOCS1, PPARG, ZSCAN18, PTPRB, SREBF1, LRSAM1, PLCH2, LYN, NCOR2, C12orf75, CNTN1, KANSL2, ZC3H3, MYCBP2, MDFI, EPM2A, ZNF687, SLC2A6, DAPK2, FGFBP1, SIX6, CDK6, GPSM1, TCIRG1, SLC4A4, CCL8, PTPRF, IAH1, ACAP2, ASGR1, GRB10, MAD1L1, CTSC, CAPS2, MAGEF1, CFI, BCL2L15, SH3PXD2B, KDM8, HLCS, RFX4, AMN1, PRR5L, RFLNA, FBXO17, DUSP5, LCK, LHFPL2, IFT74, AP2A2, STAB2, TIAM2, CREM, MOB2, CHAC1, CYCS, UPF1, B4GALT4, TMEM63A, HK2, PTK7, DPYD, SSBP2, RUNX3, GTF2IRD1, PDZK1IP1, CA13, ADGRD2, C3orf52, MPEG1, RELT, SC5D, CDKAL1, PPM1B, ATP9A, KIF25, PRELID2, PARVG, SALL4, XXYLT1, RASGRP1, EFS, DMTN, CCL24, ANKRD13D, MBNL2, ZFHX3, SPON1, NFIC, FIGN, ASPRV1, FOXN3, PCSK5, NCOA2, LAIR2, SALL3, RAB11FIP3, TNFRSF18, TSLP, ABAT, DENND3, PLXNB1, COL13A1, TMEM92, ABCC1, DHX37, SERTAD2, TGFB2, CCDC102A, ANKRD37, SLC15A4, DTNA, USP36, SMCO2, ALDH4A1, PSMB8, CRNKL1, TNFRSF8, PLEKHG7, PROK1, MCOLN3, POMGNT2, SLPI, SPMIP2, SLC5A6, RETREG1, CFAP61, HIVEP1, PPP1R10, ABTB3, GNPNAT1, NDE1, CHRNA6, DIP2A, INHBA, TMEM79, LRMDA, JAZF1, CMTM6, BPIFA1, TNFSF4, TLR3, PLBD1, PRTN3, CAMTA1, TMEM33, PPM1M, EDAR, PRPH, SEMA5B, MAML1, TCF12, ARAP3, MYLK, ADPRS, SPMAP1, MREG, SP4, NNMT, TBK1, GADD45B, PSTPIP1, FBXO32, ARG1, TRAF5, PWWP2B, LGALS3, PLEKHB1, CSPP1, DGLUCY, PRDM1, CEACAM6, WSB1, VGLL4, SYNGR2, ADAMTSL2, CRHBP, TOM1L1, EML4, MYLK4, SMAD3, SSH1, NUDT1, RGMA, PCDHGA2, NNAT, FLRT1, ITPKA, SCN8A, SMAD5, TUT7, ERG, ADGRG3, KCNH2, DCTN2, GEMIN7, CPSF4L, PNPLA2, PRKCZ, HIPK3, MLNR, NANS, RAD23A, BDH1, SMIM43, SLC25A17, PDCD1, PITPNC1, SIK3, CCDC33, USP24, SLC10A5, SLAMF1, SEMA6A, TTC34, REV1, HOOK2, PLIN5, GATA2, KLHL8, AGT, ITGAE, KDM2B, GOLGA7, DUSP6, NADK, RARA, ST3GAL4, ZBP1, RAB11FIP1, KIF23, TIFAB, TNFRSF9, RORC, VPREB1, OXT, LDHD, FOXK1, KIF5C, FBN2, SLC45A4, TSPAN13, DOCK6, EP400, RPTOR, ITSN1, XTBD1, QTMAN, IL6R, GABBR1, AUH, IFI44L, APCDD1, ITGB3, PRKAR1B, RIPOR2, ARHGAP15, MSRB3, FCER1G, CSTPP1, NFIX, MTSS1, ASB1, ATP6V0A1, AMPD3, ANK2, PGAM1, SAXO4, NCK2, ZC3H12D, DHCR24, GREB1, SIDT1, CDC42EP1, LGALS9C, RNF149, TSEN2, IL21R, HELZ, TPRG1, GNA12, SARAF, ESPNL, DPF3, AP2A1, GNAS, SNCG, SLC10A1, PRKCA, TMEM140, PRPH2, CFAP20, DUSP16, GPR84, PROM1, GPRIN3, ALDH3A1, KLHL30, ZAP70, PTP4A2, RPA3, TRPM6, TRPC4AP, ME1, CLEC16A, ADCY2, CHD4, CSK, RPS6KA2, AP3S1, PNRC1, IGF2BP1, LHPP, OSGIN2, TMEM184A, ADAM11, ZNF683, RUNX2, STRA6, MPO, VSIG8, TMEM18, C16orf95, ELANE, DOCK2, PRRT1, ZNF544, MDFIC, RAI1, EBF4, SELPLG, CRELD2, GPX8, BOD1, ZNF710, CCDC92, KRTAP16-1, EBF2, PCGF3, PKHD1, HDAC9, GPR62, CFLAR, ZMYM5, SYNPO2, IKBKB, HDAC4, USP2, SPAG6, HSPA8, NODAL, GFPT1, UBE2I, XKR5, PDE4D, PTPRE, CAST, SLC22A15, WAC, BMP6, DMKN, DOC2B, TRIM16, ETV6, MAN1A1, SPATA33, TPD52, C11orf86, LARGE2, SBSN, SDK1, ACSF2, IL17REL, ATP6V1F, DNAJB6, PCDHGA3, SLC38A10, MCF2L, IGF1, LTBP3, GSDMD, RNASE11, CMTM7, EGR3, EDEM3, SSX2IP, SLC45A1, CRH, RFTN1, GLRX2, CUL3, MMP17, UACA, STEAP3, PRKD2, FBXO9, PLPP3, FEZ2, MRPS5, AOPEP, AZU1, RNF144A, PLCH1, C11orf42, HNRNPUL1, ERGIC1, STK38L, GNG8, DARS1, EVL, ZNF414, HLA-DMB, TSPAN18, SERPINB3, KALRN, HNRNPD, RAPGEF3, GAS7, WNT10A, HMHB1, AKNA, ZBTB7B, RREB1, NEDD1, SEC24D, KIF13A, CSGALNACT1, APMAP, SIAH1, RIN3, AK2, RYBP, TRAF1, MFHAS1, KRT86, ADGRD1, PTGDR, ITIH1, ITGB1BP1, ARF6, TTYH1, BCL3, SENP2, MINDY4, ADORA2A, NEK7, HTRA1, TSNARE1, LPCAT1, HS3ST3B1, LRTM1, MINPP1, LAMB2, KCNQ2, IRF8, ADAP1, MEPCE, TTC31, SVIL

Column: 13148_2017_339_MOESM2_ESM.xlsx-prematurityDM_monocytes-Unnamed_7
Genes (421): PDGFRL, MYO5C, ITGB2, EPHA4, SPPL2B, PBX1, JAK3, STK10, TMEM63A, TCEA3, CHD5, RAI1, RFTN1, PSEN2, TIMM22, PMEPA1, CLU, APBA2, ETV6, JMJD4, MED24, EDEM3, ATF7IP, RUNX2, ZNF710, DZIP3, NFIA, RBM43, MDGA1, ZAP70, EMILIN2, UACA, CHD4, TNIK, MRPL16, NCOR2, SPON1, ZSCAN18, LYN, RNF144A, PWWP2B, SLC25A17, C10orf105, KDM2B, TSLP, SAMD13, PRELID2, MYT1L, KCNQ2, SCARB2, ADAMTSL2, IL21R, IGF2BP1, SOX6, PROM1, DPPA3, RELT, FXYD2, SIX4, CEMIP2, TMEM245, PIK3R5, HHIP, ITPRIPL2, DTWD1, SPOCD1, SPATA33, C16orf95, USP2, SPMIP2, ARSJ, XXYLT1, TBC1D5, DCTN2, KDM8, SP4, CERKL, PIEZO1, PRR5L, HDAC4, ANKRD13D, F12, LCK, PLEKHG7, ZC3H12D, CNTN6, NIN, PTPRB, SLC45A4, HEXB, ESM1, GADD45B, DNASE1L3, PSMB8, SHCBP1, ALDH3A1, ASGR1, CDKN2C, CRNKL1, GNG2, TM2D1, PPP2R5A, LHFPL2, MBNL2, FIGN, SLAMF1, NFIX, PDGFC, ATF3, PITPNC1, ERG, RAPGEF1, IPO5, ARAP2, MMP17, ZNF598, ESPNL, ARID3A, FRYL, KLHDC4, PENK, GABBR1, RORC, RNF7, NNMT, LAMB2, CSK, NGF, FBXO17, EAF1, IMPA1, RPA3, ANKRD37, AUH, ITGB3, MGLL, GALNT2, ESRRG, OR2H2, PDE4D, IL1A, OXT, CD5, GPR62, SVIL, TP63, MRPS5, TAF1B, RAPGEF6, LCN8, MEGF10, IRF8, P2RY14, HTRA4, LINGO1, CRIM1, MFHAS1, LMO7, NCAPH, PIK3CA, TBC1D9, RNF182, DISP1, RGS14, KLF5, CAND2, MATCAP2, CDK6, TMEM140, TNS3, MINPP1, RAB11FIP1, CFAP45, SERTAD2, OR1D5, CDHR1, RARA, TMEM202, WNT10A, FKBP2, SAA2, ADRA2B, CYP26A1, SELENON, MOG, NR5A1, C6orf47, HOXB1, CCDC33, MSRB3, PLEC, TGFB2, SMCO2, AQP3, EBF1, DAB2IP, PYCR2, BOD1, HDAC9, FBLN7, ENOX1, SUN2, KLHL30, DLEU7, ACOT12, CDKN1B, MDFI, PLEKHD1, CREM, ACSM3, SCOC, UFM1, ADAP1, THEMIS2, DMKN, ARPP21, CXXC5, OR51E2, CCDC102A, MDFIC, PITPNM2, ANKRD30A, CMTM6, DEPDC7, ANXA5, IFI44L, HTRA1, RPTOR, RUNX3, LRMDA, BCL9, ETS1, CASZ1, MCF2L, HIVEP2, HELB, PIK3IP1, DNAH14, MAGEF1, TMEM184A, LTBP1, RGMA, MYBPHL, PIP5K1C, KYNU, SIX6, LARS2, DNMBP, ARHGAP45, RCC2, KIF25, NEURL1, CLIP2, ESRP2, DHCR24, CRBN, MAN1A1, SAMD14, TMEM18, GZMB, PYGM, AMZ1, ARHGEF15, SFMBT2, RET, ME1, SLC10A5, MZB1, KCNH2, IFIT1, PPM1H, AVP, BCL2, IFT57, MOCS1, CCDC92, EBNA1BP2, CCL26, ITGA2, PLCH2, AXL, STRA6, RASGEF1A, KRT80, ELANE, CUX1, TNFRSF18, LDHD, MUC1, TENT5C, SEMA5B, SAMTOR, RASA3, CDC42, IL2RA, GPSM1, SP6, NTPCR, HLCS, TAFA4, TRAF5, MYSM1, TRPS1, POMGNT2, KIF13A, IL17REL, MAPRE2, JAZF1, CD48, MXD3, ATP6V0A1, SLC2A6, PLEKHB1, FANK1, ADGRD1, USP36, CLEC14A, LMO1, GNA12, ADTRP, CRH, MYLK4, COL13A1, CD180, ATP9A, APCDD1, ABR, LARGE2, CAMTA1, NCF2, CFAP61, ARSB, ZFAND6, CRLF3, GP5, ITIH1, EEA1, TRERF1, CFI, HMHB1, GRB10, GPX8, KCNA3, CHRNE, ZC3H3, CD82, SIX3, GNE, PTDSS2, SH3TC1, QTGAL, ANPEP, ABCC1, TSNARE1, FSD2, RNF149, GNAS, PTPRE, SCN9A, PRKAR1B, IGF1, CDC42EP1, SALL3, CPNE7, SEMA6A, AMPD2, FLRT1, FOXK1, PRKD2, CPXM1, TMEM40, CD36, SIK2, SLC4A4, TTC34, USP24, SPRED2, APOC1, C15orf62, ZFHX3, TLR3, SSB, ZMYM5, MREG, DOCK6, OSBPL10, MAP1LC3A, ZBTB7B, NRP2, UBE2I, RARG, PCDHGA3, ARHGEF7, PLCB4, LHPP, SPAG6, EBF4, TNFSF4, SBNO2, CRHBP, VPS53, TRIM47, ADAMTSL4, PLAAT4, FOXK2, SLC43A2, CLEC16A, STEAP3, STK40, PLCH1, HOXB6, COL23A1, INHBA, HES1, GNPNAT1, SH3PXD2A, FGF2, PLEKHG3, PPARG, LRRC17, SLC47A2

Column: 13148_2017_339_MOESM4_ESM.xlsx-pretermG_DMsites-Unnamed_7
Caption: term births, we next investigated whether prematurity affects cell-type differences in DNAm (Additional file **4**)  “Location and genomic context of cell type-DM sites”. Each sheet is a table summarizing cell type-DM sites (FDR < 5%, |Δβ| > 0.20) for each birth group/cell type combination. (XLSX 11523 kb)
Genes (912): POU2F1, MMP17, UPF2, NRP1, RBPJ, PRKG1, SS18L2, KLHDC7B, EEA1, ADPRS, PFKFB3, ATP12A, CCDC30, ZFR, ACAP2, HS1BP3, NCBP3, XDH, PRKAR2A, UNKL, RLBP1, ADSS2, S100A12, ST3GAL3, NRF1, DPCD, ZNF687, PARVG, POC5, PTGER2, CYCS, PDE6A, CCKAR, TCF12, IFT74, ODAD1, MCTS2, BEND7, PGLYRP1, CLEC12A, ARPP19, PIWIL4, RIN2, TRAF1, GPR55, MEF2D, ZBTB16, SPIDR, UXS1, NECTIN3, SIK3, GLI2, ADARB1, KCTD4, SYNE1, SYNE3, SLC33A1, OSBPL5, PI3, ZSCAN25, ARPC2, CCNH, TIMM13, PTPN9, CHIT1, PRKCZ, RNF138, HBP1, MS4A3, EDARADD, LRRK1, PACSIN2, CYB5D2, RFTN1, DNMBP, TSGA13, TMCO1, IL1R1, VWA3B, GP1BA, EXOG, OIT3, APLP2, TP53INP2, KLHL8, MLC1, MED21, APOBEC4, PIP4P2, GFI1, SOX6, GAS7, CCL24, UACA, TRIM38, STK35, RYBP, PROC, CRACDL, GET4, ATP2C1, PRAG1, SUSD6, CAMKK2, NBEA, FYTTD1, MAEA, ATG7, DYNAP, RAB7A, CD83, STAB2, CPSF4L, PHC2, CYP3A43, CST7, ACP6, GMPR, METRNL, TMEM52B, RP1L1, NUDT3, ILRUN, CDCA7L, VPS28, CHST12, LAIR1, TRIM10, FBXW11, LCN2, ELOVL5, TRAPPC2L, PIGC, ZNF518A, EML4, RNLS, QTGAL, LRRC41, NOTCH4, SESTD1, UPF1, ACAT1, MED24, COQ6, GXYLT2, INHBB, MGRN1, PLCH1, RCVRN, TTYH3, VPS53, EIF3A, MBP, CUL1, HACD1, CPM, MED8, TRERF1, ATF1, FAM120B, CCNY, CD44, IL12A, XXYLT1, COQ8A, TMC8, AKTIP, SH3BP5, IQGAP2, AHCY, DQX1, LDAF1, ANKRD13D, KIF5C, TREM1, OMG, MIB2, CHD3, GMEB2, ERMARD, TMEM182, UBE2L6, FAM131A, STK38L, RAB19, GARRE1, SHE, CHI3L1, WBP1L, ADGRF5, MPP7, PIK3AP1, PXDC1, TNFRSF10C, DNAJB6, LDLRAD4, PIGY, B4GALT5, CD59, FBXL20, APOL3, TCTN3, FADD, ZFPM1, PXDN, PDF, NDUFAF6, FARSA, JADE1, WDFY1, ELOC, LGALSL, HSP90AB1, TRIM39-RPP21, BLCAP, CCDC141, TBCD, NFATC1, CFAP54, IRX3, PTPRJ, PTS, PRSS55, PLOD3, STC1, SLC27A3, TMEM64, ANKRD11, SMG1, NPC1, GPD2, PDIA6, RABGGTA, CPEB4, PAPSS1, BCL2, PREP, AMFR, CYSTM1, RSAD2, USP12, PSTPIP1, RNASE11, RSU1, BPGM, PIP4K2A, RREB1, GBA1, ZBTB17, PHACTR2, TRIM27, P4HB, SLC39A5, PRPF8, ATP5MC3, WDR27, COMMD6, VPS25, TMEM120B, TET3, DNAJB12, CUX1, RNF144A, TERF2, NCK2, RBM19, C10orf105, ITGB1, PEX14, HIPK3, EPHA2, PTPN7, CTSZ, MAML3, TRIM26, SLC7A7, BIRC2, DOCK1, AP3S1, IL1A, NLRC4, APEX1, RCOR1, DNAAF11, ANKS1A, SPRY4, CTSC, TNKS, HIF1AN, SLC25A37, ZNF775, MARCKS, ESD, VPS54, MUTYH, RRAGC, AP1M1, KBTBD11, KSR1, POR, GALNT10, NUCKS1, SLC37A1, DDX42, AP3M2, TNN, WIPF1, FAM107B, CCDC126, CEACAM8, MLLT1, STX2, KCNQ1, GRAMD4, SH3BP1, MAP7, VAPA, ACSF2, SGK1, NET1, EIF4G3, CD38, COL18A1, GRK4, COL23A1, GOLGB1, ADGRG3, OXNAD1, RPS15, S100A7A, MYO9B, TLR6, CCDC88C, RFT1, MEFV, NQO2, ARHGAP10, PCBD1, EBF1, KCNAB2, IL22, SFI1, NR1I2, SP3, SCARF1, LATS2, SLC38A10, FLOT1, RGCC, FDX1, MNAT1, CYP27C1, PIK3R1, GOT1L1, TGFBRAP1, UBE3A, KLF5, TPD52, PTPRC, ANGPT1, CFAP92, TRIM35, ANKLE2, TMEM37, CUL2, CXCR2, GNA12, CFL2, IL17RD, FOXK1, ALDH4A1, DGKI, CHGA, CD63, TSHB, SH3PXD2B, ZBTB2, ACACA, TTC7B, RDX, RASA3, TNS1, ADAM30, MAPKBP1, GORASP2, BDH1, DHX15, KLF11, GNAI3, ARG1, SMIM20, LCLAT1, LPIN2, ASPRV1, STK40, ADAP1, EHD1, GPR160, RNASE10, LYRM2, PTGDR, D2HGDH, PRAM1, CHRNA1, MRPS24, PGS1, JDP2, ADIPOR2, ANTXR1, LGR4, CSNK1D, RCC2, XTBD1, C11orf42, MCM2, SLC9D1, CPNE6, PLXND1, PLN, FAM133B, LRMDA, SLC10A1, CDH1, ARSB, TP53BP2, GALNT3, TARP, MTIF2, RPS6KA2, IMPA2, ASB8, SETD1B, TNRC18, MAN2A2, GLRX2, IQCE, ACAD8, GSE1, IFI44L, ANPEP, C7orf33, BAHCC1, NADSYN1, PI4KB, TSPAN16, CCDC81, PRSS8, FGD4, TOB1, ZDHHC17, TMEM170B, LRG1, SLC7A5, LRRFIP1, SH2D4B, COLGALT2, TRPM2, DAPK1, RPS6KA1, ATP2A3, TBC1D14, SEL1L, ZDHHC2, CASZ1, DENND2D, ZBTB34, CLASP1, NKAIN2, HSD17B2, APOBEC3A, ADI1, CDCA3, ZDHHC14, JMJD6, ASAH1, RNF14, NDE1, ARK2N, KRT12, ABCC5, GANC, MAPK8IP3, MGLL, DAPP1, NOTCH1, DARS1, CYB561D1, GGA3, ABI1, NRXN1, CCND2, PRDM2, NADK, C3orf52, MEPCE, ARHGAP15, PFKFB2, ECE1, HIPK2, CTSE, ZNF385B, ARRB2, DAGLB, PCYOX1, TNFRSF21, FAM78A, LRRN4, FGR, PDK1, RASAL2, FAM76B, ADAD2, ENO1, CACNA1B, FCER1G, SFRP1, UCP3, TESMIN, SPRED2, MROH6, CSPP1, GPSM2, ANXA2, MAD1L1, ZCCHC24, CHSY1, SLC16A6, TFRC, FBXL13, CEP72, FAM216B, DUSP16, FYN, BMP10, CHIC2, JPH3, ACAP1, NDRG1, SLAIN1, SLC45A4, SLC51A, SLC43A2, CYB561A3, CCNC, LIN54, SPIN1, LRIG1, TBC1D1, SYNPO2, LDB2, OCIAD1, PGAM5, ARHGAP31, FLYWCH1, ZFYVE19, TTC7A, SORL1, VPS18, TAF1B, SLCO4A1, AP3B1, GHRL, CD244, ARHGEF3, IFNGR2, CDH24, CEACAM3, CPNE3, LTBP1, ENC1, CDR2, CASP1, PCK2, SAMD3, PILRB, CD177, TMEM185B, THYN1, IL27, PLIN4, HINFP, GTF2I, MAST4, ZBTB14, RFC2, S100P, CCDC92, PSMC6, SLC12A7, WRAP73, LAPTM4A, NUDT1, RAPGEF3, TEX2, SLC6A6, NAXD, CAMP, ACKR5, SESN3, PML, NCLN, DNAH17, ECRG4, PRKAR1B, ZC3H18, RXRA, PDE4D, HHIPL2, CSGALNACT1, POLE, NUMA1, LY6H, EDN1, MINDY4, LGALS2, SLC16A3, ABCE1, TREM2, CCDC88B, OR2AE1, CDHR4, GJB3, SFXN1, PCSK1, BNIP3L, PDCD1LG2, FOXP1, KRTAP10-1, GYG1, PCGF3, ACTN1, LLPH, PNPLA2, PADI2, CUL4A, RALGAPA2, DGKD, PGGT1B, KIF3C, AMPD3, CLIP2, PLPP3, SH3GL1, CUL3, NFIC, PSMB7, KIN, LNPEP, MAML1, OSCP1, STEAP3, SRP9, RAPSN, ATL3, ST6GAL1, INPP5A, PLAUR, BCL9, PMVK, EDEM3, OCLN, NPHP4, PPAN-P2RY11, MBNL1, CHD7, DLG2, CLCA2, TRAPPC9, PNRC1, ASPHD2, CITED4, EMSY, FILIP1L, GALM, SYS1, SIGLEC7, SPRY1, EEPD1, RAB21, PCTP, ZBTB38, CDK3, SPG7, CHST11, WDR19, AP1S3, NARF, HSD17B12, ST8SIA2, TASOR2, CDK5RAP1, TRNT1, NOB1, RPN1, CAST, SMARCC1, HDAC4, ITPRIP, RAD23A, SGPP1, MNDA, CCL22, CTDP1, FAM193B, KANSL1L, SLC35E3, PRDM1, F3, SLF1, ARHGEF7, VSTM1, ARID1A, TTC8, MEF2B, TOR1A, DHODH, MICAL2, MTMR3, TOP1MT, FHIP2A, DYRK4, PLD1, TNS3, SSH1, GCA, ST3GAL2, PRPF38B, EPN3, CDKN1A, HNRNPR, USP42, PACC1, GADD45B, CHMP3, HDGF, HNRNPUL1, FOXK2, CYRIB, FYCO1, ZNF500, TRPM6, ST6GALNAC1, MTG2, IQSEC1, C1orf216, PSME3IP1, ZSWIM9, CCRL2, C6orf136, TNFSF10, COPS2, KIF1B, VCL, WDR46, DEFA4, SKIL, HTRA3, RHEB, MAPK8IP1, VGLL4, SULT6B1, UNG, GALNT12, ADAM11, AXDND1, TIMP4, F12, WDFY3, AMN1, TRIB3, PELI2, TANC1, MRPL44, RNF220, SLC2A5, HMGN2, NUP93, PHLDA1, LYZ, IRF8, PEX5, CCDC9B, SLC24A4, IL15, KARS1, CBS, KCNE1, BAIAP2, DLK1, TFDP1, ARHGAP18, FCGR2A, CPXM2, ZMIZ1, SKOR1, DYRK1A, SLC5A6, SNIP1, CEP162, PLEKHG7, ARFGEF1, ENAH, ADGRD2, PRXL2C, TGM5, ATP5F1E, NUP58, SLC67A2, C1orf174, KRT40, GTPBP1, GRB10, MTA1, MORC3, SEMA4B, INHBA, HSPA4L, CRY2, GIPR, STARD6, LYPD6B, NKTR, ATP5F1A, RFX7, HUS1B, PTPRE, VPS39, CEBPE, ITGB1BP1, TNIP2, FEZ2, RAD51D, SPCS2, GALNT14, CCR7, KIF21B, MME, P2RY12, CDC42EP3, GNB1, DENND3, LRPAP1, NAA20, CPNE4, UBE2E3, GINS3, PFDN6, NRDE2, BRI3, FAM13A, MGAT4A, ZNF827, NUP210, RNASE9, TBC1D23, BFSP1, CAMSAP3, DCAF4L1, ZBTB47, SLC15A4, SLC39A10, TRIO, NCOR2, CAPN13, DUSP29, TTN, APMAP, DNAJC5, IL16, ADAT1, NDST1, BAZ2B, SMPD3, PKHD1, CERS6, TMEM154, SPATA3, BCL2L15, KIAA0319L, P3H1, CPSF3, MOB2, LPCAT1, TMEM163, FEM1C, DCAF5, GRAMD1B, ZNF516, IGF1R, OLFM4, ASPSCR1, IAH1, NINJ2, PIK3R6, OVCA2, TACSTD2, GALNT2, RPL31, CYP19A1, NHERF1, SMG5, S100A11, NPFF, TIFA, CDYL, PTP4A2, UAP1, RPTOR, AADACL3, UQCRFS1, LMO4, NECAP1

Column: 13148_2017_339_MOESM4_ESM.xlsx-pretermMo_DMsites-Unnamed_7
Genes (1039): RNASE1, CTAGE6, HMSD, RCOR1, QTGAL, MYOF, RASSF5, TRABD2A, TTF2, TRIM10, IL10, ARHGEF3, RABGGTA, MEFV, CDH5, PCTP, PIGR, SPINT4, ZNF750, EPHA4, SRRT, TMEM245, RARA, SVIL, E2F5, CDCP1, ZZZ3, PREP, CD83, FIGNL2, TRIM71, NCR1, MIB2, MRPS24, NDRG1, CCNY, VPS53, MAP10, RNF145, CNTN6, OMG, TNFSF8, RNASE7, COL23A1, SOD2, FAM193B, IL21R, IFIT1B, SLC25A37, ARPC2, KYNU, ZNF691, DENND4B, VPS25, SLCO2B1, CFAP65, NME9, SEMA4B, PIK3CG, MS4A6A, DLX2, TIGD2, NRP1, UBE2E3, IGFL3, SCARF1, IL1A, CCR6, TAF5L, TMEM94, GDPD4, EDEM3, TREX1, PDE10A, ABCC1, GAS7, FMOD, KLHL18, PLN, PPARG, SLC2A5, RPS6KA2, LDLR, PPARGC1A, WDR49, CXCR2, VWA5A, PRKAR1B, ZNF212, ANPEP, GPR26, BEGAIN, ASAP1, PTPN14, RNF11, INPP5K, AIM2, TRAPPC3, PINX1, RAB20, ANK1, FBXL20, DTNBP1, GLIPR1, PGBD5, NPTN, STON2, RUVBL1, SLC67A1, PTPRJ, ARSB, FANCA, CLINT1, CAPN2, NEDD9, ZFR, GTF2I, PEPD, IL5RA, DNMT1, RHBDF2, CD47, LY6D, LNX1, MPRIP, CD53, ACSL1, LBH, FSD2, SPTBN5, CARS2, ZNF264, ZC3H12C, PCLO, JPH3, CAPRIN1, ULBP3, C1orf21, RFFL, CDH23, PACS1, DCUN1D2, DUSP5, ST3GAL3, SWAP70, KCNMB1, QTMAN, RNF7, SMARCA2, IFFO1, ARTN, MCAT, CACNA1D, SLAMF6, TMEM182, CD1D, MACROH2A1, HINFP, APMAP, BCL2L14, CPNE4, RUNX3, CES1, SKI, ANKRD62, MTG2, CRAT, FNDC3B, FEZ2, DQX1, CTRC, CD86, TGM5, KIAA0232, CD226, PDE3A, SEC14L1, STAB1, ABTB3, CACNA1C, MPPE1, CCDC80, CCDC97, CCL25, DAPK1, SLC11A1, SPRTN, CLCN1, SALL3, FN1, TOM1L2, LYRM7, CYB561D1, ZSWIM6, CCR1, GPR55, SLC43A2, SLC6A12, NAP1L1, BMP10, VCAN, ARHGAP26, SLC8A1, IL12RB1, PALLD, PLD4, SIGLEC16, MOB3A, NFIC, IRF8, CNDP2, FER, HMGCR, ZBTB7A, HIP1R, PRKD3, TMCO1, P2RX7, ABHD17C, CRLF3, TBC1D1, HSPA8, INSYN2A, ECM1, CLEC4C, IRF2, ZNF608, EEF1A1, PRPF38B, SYS1, ADPRH, ARHGAP12, CBFA2T3, MAP3K14, CEP72, GGA2, TNS1, MIDEAS, STK39, CLCNKA, SENP1, ADORA2B, TNFRSF19, TCF7L1, CHST15, ITPRIPL2, IL17RD, NDRG2, AGAP1, SLC12A8, KARS1, TCAIM, ABLIM3, ADCY7, MAP3K1, CEP41, SH2B3, MFSD2A, MYO9B, DTNB, CYTH1, TPD52, CUL3, RGS17, FXYD3, RGMA, RNF217, FKBP11, DRAM1, PCK2, CUBN, MAF, CYRIA, SPRY4, CARS1, EXT1, SRP9, TNFRSF21, VDAC3, STK40, CALHM3, CD244, AGPAT4, SS18L2, FARS2, EDN1, LY6H, SLC7A11, OPALIN, DPYSL3, TUBGCP2, LILRB3, SEMA4A, SLC25A3, IFRD1, CYB561, GRAMD2B, GIMAP4, GPBAR1, S1PR1, SIPA1L2, TRIM35, METRNL, IL18, COMMD6, ITGB1BP1, SHTN1, TREM1, TLR6, ATP8B4, FCAMR, PITX1, SLC16A6, COL4A1, SPRY1, PRELID3A, IRF5, KCTD1, MCOLN2, ITPRID2, MR1, BTC, LPP, SLC9C2, PAQR8, KLF7, CCL24, BCL2, ADAM10, ACACA, BOD1, ACTR3, TIPE2, ECRG4, RPS18, ZNF365, PDE8B, TLE3, GPT2, CEACAM20, PPP2R2B, CLUL1, TRPM2, SPATS1, GALNT14, RIN3, SSH1, ACOXL, TIMP2, PLXND1, TSPAN14, RIN2, HERPUD1, FAR1, ZC3H12D, ATP6V0A1, SCN11A, AP1AR, IGFBP7, COQ6, IRF1, ALDH3A1, SLC47A1, RASA3, CDKN1A, TBC1D14, PLEC, ST6GAL1, CARM1, DBNL, DLEU7, NPLOC4, LIPA, TNFRSF17, KAT6B, MYL6, CD36, WIPF1, GNLY, PHTF2, VPS37B, ANAPC16, CAST, TNS3, CFLAR, PLSCR1, APOBEC3A, KDM4C, SOST, RNASE13, SUB1, MCM3, WNK1, LYST, IGSF6, FILIP1L, DCPS, UBE2L6, BHLHA9, ANKDD1A, FAM133B, KAZN, LRIG1, NCOA2, SYNPO2, RFLNA, MMP19, CTBP2, PDCD1, RPTOR, DENND3, GOT1L1, KLHL30, FYTTD1, CAMKK2, PIK3AP1, CFAP92, PLET1, THEM5, LRFN5, EIF4G3, DENND2B, ADAMTS2, SMIM24, TECPR1, SPECC1, PGGT1B, IL12A, PDE7B, LPCAT1, ZNF366, FYN, DUSP10, OR2AE1, TRHR, ABCC4, RERE, IQGAP2, TREM2, CD14, CYFIP2, LDLRAD4, BPGM, PLAAT5, MEDAG, PIK3CD, SUSD6, UNC93B1, PSTPIP2, ABHD6, KBTBD11, HPCAL1, PRLR, POMGNT2, FCSK, SPIDR, MS4A4A, S100A2, CCDC149, PDCD1LG2, FUT7, BAZ2B, CRELD2, HMGN4, ETV3L, TTYH3, KRT36, RORC, MKNK1, XCR1, TEX2, ERC2, PITPNC1, AMIGO2, PTTG1IP, LRRC74A, SLC38A12, TRPS1, NOL7, SCAMP1, SPTBN1, ICE2, SPRED2, PIK3R1, REC114, TNFRSF10B, SLC7A7, SERPINF1, ICAM2, NOX3, NFE2L3, S100A10, FOXK2, VPS13D, MSR1, CLCC1, OGG1, CYRIB, LRRC36, APLP2, KDM2B, SSB, EVX1, MYDGF, JDP2, LMO2, NUDT1, MGAT1, CMIP, BRF1, AMN1, N4BP2L1, CHST2, TEX22, HS6ST1, ENTREP3, MAP9, CDCA4, MED21, APOBR, CCNA1, FAM107B, CPQ, PCIF1, CPAP, RAB43, INPP5B, FLI1, C1QB, SERGEF, IGSF8, NLRP3, HNRNPC, SNX2, MERTK, ZC3H7A, CDC42EP2, SP110, ITGB1, PITRM1, SAMD10, CUL1, CDH1, MX1, VWA3B, GBE1, DCP2, LAMC3, RBM33, FPR1, CD55, KIF7, CXCR5, XDH, C7orf33, CD200R1L, HPS4, RHEB, CDH9, PHLDA1, FBXL13, ITGA4, HIPK1, LILRB1, SLC37A3, SLC17A2, SESTD1, CENPA, IRAG2, TANC1, C6orf47, NLRC3, EHMT1, TSNARE1, VGLL4, RBKS, SGK1, CD93, RAG2, CTAGE15, TM4SF19, ROPN1L, HS1BP3, HTRA1, GALNT2, OLFML3, UCP3, ZHX1, MYBPHL, GRB10, ARFGEF1, NANOG, MGA, TAF1B, MAP7, RSAD2, LMO4, ANKLE2, CASP1, RABGAP1L, SLC7A5, UPF2, EXTL3, ACVRL1, CAPG, LRCH1, REPS1, BCAT1, ZZEF1, ANXA11, MYBPC3, FOSB, HEG1, TOP1MT, CCL3, AUH, TPRG1, FHAD1, SLC16A3, ADPRHL1, RARG, NBEA, PDLIM7, HAL, PLEKHG7, DSE, PHC2, ASAP2, ZNF644, HNRNPF, RAPGEF3, RFC3, MEF2D, PSMC6, HECA, GATAD2B, ACSF2, FGL2, CELF2, SMAD6, USF2, TNIP1, ABCA6, EBF1, STARD13, OPA3, SACK1G, CAT, STC1, KLHL8, ZMYM5, ZCCHC8, CHN2, TMIE, DCLK2, MYLK4, ADCY2, NUGGC, CCL21, CYSLTR2, KIF13B, DNAJA2, CLDN19, METTL8, RAD23A, IGF2R, MLKL, TTC7A, TTC8, MEF2A, PTPRC, LAPTM5, TRIM69, PARN, MACC1, TIFAB, PROK2, ALK, CCRL2, NPIPB7, HNMT, NUP210, ACSM5, CCL22, DNASE1L3, DDX17, LANCL2, RAP1GDS1, PTPRE, ST14, REEP3, ETV6, BTG2, SLC34A1, AKT3, CACNB2, F3, NPFFR1, AVPI1, OTULINL, FAM117A, SF3B4, PCID2, PRR18, ADARB1, RNLS, BAG6, FOXS1, SLC49A3, MAGEF1, AHNAK, CAB39, NRN1, TGIF1, OSBPL3, ADTRP, TMX1, GSE1, ERFE, LDB2, AKR1D1, IL18R1, GPER1, THAP1, TTN, NUDT16L1, TSHB, TCF12, ARAP1, C1QTNF7, MPHOSPH9, PTK6, UAP1, ACSF3, SLC4A4, GPR65, LEPROT, NAT2, ARHGEF10L, GLO1, ASCC3, SUCLA2, DAB2, SMAP1, TBPL1, RGS12, SCGB3A1, FYCO1, SCMH1, RELB, PLEKHG3, DAGLB, SPI1, RNF138, OAF, LRRFIP1, LGALS1, RALGAPA2, ZNF710, TMEM163, PDE11A, AFF3, SFXN5, RFTN1, IQCN, CDK9, DENND2D, EXO1, HNRNPH1, EHD4, ZFP36L1, PRRT1, ERICH1, ASGR2, CD180, THBS2, TMEM109, TNN, CD300LB, FOXK1, ADGRE2, KIAA0930, FAM120B, DEFB1, BAG3, IL27, ST3GAL1, CIAO2A, ZNF516, TSBP1, MXI1, ABHD18, ICA1, CARMIL1, SPMIP3, P2RY13, ABR, PROC, RFX1, CHID1, IER5, IRAK1BP1, CHSY1, CSPP1, TNK2, ADGRF1, ZKSCAN1, SCN4A, ARID3A, ZYX, PIWIL4, SLC25A24, PHB1, MORC3, JAK1, SLC5A3, MRPL33, SMURF1, ZNF385A, MAGI1, CEMIP2, HRH1, CARD8, TAB2, MYO1B, LAMP5, PRSS41, KL, RAP2A, SEC23B, CRYBB1, SLC45A4, C6orf136, RELL1, TMEM266, KCTD6, DNAH1, ARID3B, ZDHHC22, BTF3, ABCB9, SIL1, LILRB4, AGGF1, TRAP1, ERCC4, CTSB, CTSZ, NHLH2, S100A12, TNFRSF1B, SP3, ARL4D, RIPOR2, NMNAT3, BLNK, PI4KB, MYH10, TBC1D4, TNIP2, PCNX2, SCPEP1, SETD7, BMPR1B, PIPOX, LY86, BCL10, CDA, TMEM51, FAM13A, DUSP22, TRAF6, EPHB3, TRMT10C, RNF34, BAIAP2, PDIA6, TP73, ZNF469, MAP3K13, MYO18A, SMG1, TMC3, JOSD1, ANXA2, ROR1, ADAP1, RGL4, SNRNP25, DDB2, AFF1, AP1S3, SASH1, TNFAIP3, CD101, PRICKLE2, SLC38A10, CYSTM1, PLEKHG6, KRT80, CPNE5, SCIMP, RSPH3, IGF1R, PAK1, P2RY12, SHB, TARBP1, DCDC2B, TP63, ZNF217, SLC27A1, NCOR2, KSR1, LTC4S, GPR176, P2RY2, REEP5, ANKRD28, RPN1, ENAH, MAEA, PRKCZ, IMPA2, MYO1G, DYNC1LI2, SLC29A3, CDS1, AIF1, FANK1, FCER1G, SPIRE2, ENC1, TRERF1, EHF, VPS52, RLBP1, CHI3L2, PHLDA3, BCL6, RBPJ, PRSS23, RIBC2, PPP2R5A, WIPI2, CX3CR1, EIF4E, PPAN-P2RY11, ROBO1, SIGLEC7, SPATA3, KIAA0513, FOXP1, TSGA13, TM4SF4, BMERB1, MGAT4A, LMAN2L, TPM1, FCER1A, CUL4A, TMEM33, SLC39A10, SNIP1, FDX1, SORL1, TRIM34, DST, MICAL2, SFT2D3, PWWP2B, MAD1L1, BCAR3, DYNC1H1, MCF2L, DIP2A, CPEB3, DMRT1, TRIM22, LYRM2, TBX19, TNFSF18, INPP5A, CIROZ, OGDH, NGF, IGF2BP3, CXCR4, FCER2, CXCL1, MAST4, CLDN16, FOSL2, LTBP2, ADAMDEC1, JAML, CLEC17A, SLC15A4, GTF2E2, NOD1, HELZ, ANKRD33B, ZDHHC2, PLXNB2, RHBDD2, LAT2, GNGT1, S100A6, FAM20A, BEAN1, ITSN2, GPRIN3, HSD11B1, PISD, GET1, LILRA6, BDH1, IFNGR2, CARD10, CD300E, AP3B1, GCNT2, CACNA2D4, BLK, PRAG1, AHR, SMG9, EEIG2, CCDC174, NKAIN3, ARHGAP24, KCMF1, DHCR24, ECHDC1, IGHMBP2, IGFBP6, OSBPL10, POC5, UACA
